Paper: PMC10557276
Gene lists read by software from the paper's tables and supplementary files (Rummagene). Names were converted to human gene symbols, whatever the organism studied; row order is not kept.

Column: 41232_2023_297_MOESM1_ESM.docx-0-Gene
Caption: triplicates in three independent experiments. The sequences of primers sequences are shown in Table S**1**  Additional file 1: Figure S1. The viability of liver organoids treated with TGF-β1. Figure S2. Pd-MSCs-EVs reversed TGF-β1-induced activation of HSCs in a spheroid model. Figure S3. Fibrotic markers in HSCs treated with TGF-β1 and Pd-MSCs-EVs. Figure S4. The effects of Pd-MSCs-EVs on apoptosis and cell cycle of HSCs. Figure S5. SKP2/E-cadherin axis in CCL4-induced fibrosis model. Table S1. The primer sequences
Genes (11): CDH1 GAPDH COL1A2 SNAI1 COL1A1 CDH2 ALB VIM FN1 ACTA2 TWIST1
